Paper: PMC9910087
Source: Rummagene, which extracts columns of genes from supplementary tables. Genes are given as human symbols even where the study used another organism, and not in the table's order.

Column: fonc-12-1103446.nxml--Type_of_PRR
Caption: the development of vaccines. EVs participate in various molecular pathways, including TLRs (106) ( **Table 2**)  Bacterial PRRs, PAMPs, and their corresponding signaling pathwaysTLR1, TLR2TLR2,TLR6TLR5TLR6TLR9TLR4NOD1NOD2NLRP1NLRP3STING
Genes (9): NLRP1 NLRP3 NOD1 NOD2 STING1 TLR4 TLR5 TLR6 TLR9
